Paper: PMC10810764
Source: Rummagene, which extracts columns of genes from supplementary tables. Genes are given as human symbols even where the study used another organism, and not in the table's order.

Column: 13244_2023_1574_MOESM1_ESM.docx-1-
Genes (21): C9, C6, C5, POLR3H, C12orf57, C7, C2, NUCLEOLIN, CD1A, BBS9, CD4, CD2, SUPT20H, C4A, CD27, CD6, SLC25A5, C3, TBL1XR1, ANKRD11, PLAC8
